Paper: PMC10868331
Source: Rummagene, which extracts columns of genes from supplementary tables. Genes are given as human symbols even where the study used another organism, and not in the table's order.

Column: btae016_supplementary_data.pdf-1-PTG_Candidate
Genes (29): ACTB, CDK2, CHEK1, EXO1, FANCA, FANCC, FEN1, ISY1, LIG3, MBD4, MSH2, PARP1, PARP2, PCLAF, POLE3, POLE4, POLQ, POLR2D, PPP5C, RAD50, RAD51D, RFC4, RMI1, RMI2, TIMELESS, TIPIN, TOPBP1, USP1, XRCC1
